Paper: PMC9606677
Gene lists read by software from the paper's tables and supplementary files (Rummagene). Names were converted to human gene symbols, whatever the organism studied; row order is not kept.

Column: Table_2.xlsx-Sheet1-LGALS2
Caption: Click here for additional data file
Genes (65): MATK, POU2AF1, CD6, SIRPG, CD37, IGLL5, CCL5, ABCA8, HLA-DQB2, BLNK, CCR2, IL2RG, GZMK, ZNF671, CAPG, RAC2, TRIM14, CORO1A, SORBS1, PLA2G7, IL7R, ADAMTS1, ANGPTL7, CD52, NFIL3, NCF1, SLC29A3, MXRA5, HLA-DMB, SNX10, DIO3, CA2, ELN, PTPRC, SFRP1, CCL13, MREG, CCR7, ITGA4, SPOCK2, APOD, CD3D, CCL18, KMO, RASSF4, PNOC, CENPM, ARHGAP25, GZMA, DES, SLAMF8, DHRS9, NKG7, TRAF3IP3, TCEAL2, SLC2A5, CD2, SLAMF7, MZB1, NR4A3, HLA-DPA1, MMP1, IL21R, TLR7, CCR5

Column: Table_3.xlsx-PPI-node1
Caption: Click here for additional data file
Genes (36): PTPRC, NKG7, ELN, BLNK, IGLL5, CCR2, TLR7, POU2AF1, MATK, CCL18, DHRS9, CCR5, CA2, ITGA4, MMP1, CD6, NCF1, ARHGAP25, IL7R, GZMA, CORO1A, GZMK, CCL13, HLA-DQB2, CCL5, IL2RG, CD3D, CD2, MZB1, HLA-DPA1, ADAMTS1, CD52, CCR7, CD37, IL21R, HLA-DMB

Column: Table_3.xlsx-PPI-node2
Caption: Click here for additional data file
Genes (36): SLAMF8, HLA-DQB2, CD52, TRAF3IP3, PTPRC, SIRPG, CD37, GZMA, MZB1, RAC2, SPOCK2, CORO1A, HLA-DPA1, IGLL5, NFIL3, CA2, CCR5, CCL18, CD2, IL2RG, SLAMF7, TLR7, IL21R, CCR2, SLC2A5, MATK, GZMK, MREG, NKG7, IL7R, MMP1, POU2AF1, CD3D, ITGA4, CD6, CCR7

Column: fimmu-13-1013531.nxml--Degree; fimmu-13-1013531.nxml--Radiality
Caption: genes. The top 10 genes calculated by the five above-mentioned algorithms are listed in **Table 1**  The top 10 genes in 5 algorithmsPTPRCCD2MMP1CCL5IL7RCD3DCORO1ABLNKCCR5CCR7
Genes (10): GZMA, CD2, IL7R, IL2RG, CD52, PTPRC, CD3D, CCR7, CCR5, CCL5

Column: fimmu-13-1013531.nxml--EPC
Caption: genes. The top 10 genes calculated by the five above-mentioned algorithms are listed in **Table 1**  The top 10 genes in 5 algorithmsPTPRCCD2MMP1CCL5IL7RCD3DCORO1ABLNKCCR5CCR7
Genes (10): CD2, CCR5, IL2RG, NKG7, CD52, IL7R, CD3D, CCR7, PTPRC, GZMA

Column: fimmu-13-1013531.nxml--Stress
Caption: genes. The top 10 genes calculated by the five above-mentioned algorithms are listed in **Table 1**  The top 10 genes in 5 algorithmsPTPRCCD2MMP1CCL5IL7RCD3DCORO1ABLNKCCR5CCR7
Genes (10): CCR7, CCL5, CD2, PTPRC, IL7R, MMP1, CCR5, IL2RG, CD3D, CORO1A

Column: fimmu-13-1013531.nxml--Betweenness
Caption: genes. The top 10 genes calculated by the five above-mentioned algorithms are listed in **Table 1**  The top 10 genes in 5 algorithmsPTPRCCD2MMP1CCL5IL7RCD3DCORO1ABLNKCCR5CCR7
Genes (10): CCR5, MMP1, PTPRC, CORO1A, CD2, CD3D, IL7R, CCL5, CCR7, BLNK
